Paper: PMC11484520
Gene lists read by software from the paper's tables and supplementary files (Rummagene). Names were converted to human gene symbols, whatever the organism studied; row order is not kept.

Column: bbae526.nxml-Table_4-Target
Genes (20): CACYBP, CSDE1, DDIT3, DDX39A, EXOSC3, H1-2, HIBCH, HPX, IFITM2, KIF23, MAPK1, NTAQ1, PA2G4, PDLIM7, POLR1B, SUPV3L1, TAF5, TNFAIP3, VPS72, YBX1

Column: bbae526.nxml-Table_4-Target_1
Genes (20): CACYBP, CSDE1, DDIT3, DDX39A, EXOSC3, H1-2, HPX, IFITM2, MAPK1, MATR3, NTAQ1, PA2G4, PDLIM7, POLR1B, PRIM1, SUPV3L1, TNFAIP3, VPS72, YBX1, ZNF91

Column: bbae526.nxml-Table_4-Target_2
Genes (20): APOC1, CACYBP, CSDE1, DDIT3, DDX39A, DPAGT1, GSTK1, H1-2, HIBCH, IFITM2, MAPK1, MELK, NTAQ1, PA2G4, PDLIM7, SUPV3L1, TARDBP, TNFAIP3, VPS72, YBX1

Column: bbae526.nxml-Table_5-Target
Genes (19): APOE, ARID5B, ATF5, BMP4, BTG1, ELF1, GSTA4, HSF2, KANK2, KNTC1, MCM3, MTARC2, NFE2L1, RFX7, SDC4, SIN3B, TAF6, ZBTB3, ZSWIM4

Column: bbae526.nxml-Table_5-Target_1
Genes (19): APOE, BMP4, ELF1, GSTA4, H2BC3, HSF2, KNTC1, MCM3, MTARC2, NFE2L1, PML, RFX7, RIGI, SDC4, SIN3B, SLC5A11, TAF6, ZC3H7A, ZSWIM4

Column: bbae526.nxml-Table_5-Target_2
Genes (19): ARID5B, ATF5, BMP4, CHD7, EDA2R, ELF1, GSTA4, HSF2, LEFTY1, MCM3, MTARC2, NFE2L1, RBBP7, RBMX, RCC2, SPP1, ZC3H7A, ZSCAN10, ZSWIM4
